Paper: PMC12553007
Gene lists read by software from the paper's tables and supplementary files (Rummagene). Names were converted to human gene symbols, whatever the organism studied; row order is not kept.

Column: main.nxml-Table_2-Protein
Genes (9): APOF, ATF6B, C1S, COMT, CYP21A2, FER, IL6R, NAGK, PLTP

Column: main.nxml-Table_2-Gene_name
Genes (16): A2M, AKR7A2, APOF, ATF6B, ATP1B2, C1S, CA1, COMT, CTSD, CTSH, FER, IL6R, NAGK, PLTP, SIGLEC14, SWAP70

Column: mmc1.xlsx-Table_S3-Ensembl_ID_GRCh38
Genes (111): A2M, ABO, ACAT2, ACBD7, ADAM23, ADGRF5, ADIPOQ, AGT, AKR7A2, AOC1, APOA5, APOF, APOL3, ARL3, ASL, ATF6B, ATP1B2, B4GALT1, C1S, C4B, CA1, CA10, CCDC126, CCL25, CD109, CD8A, CNTN2, CNTN5, COMT, CTRB2, CTSD, CTSF, CTSH, CXCL16, DLK1, DNAJA4, DUSP13B, ENTPD5, ENTPD6, ERAP1, F11, FAH, FCGR2A, FCGR2B, FER, FGF2, FGF7, FN1, FUT5, GLIPR2, GOLM1, GREM1, GSTT2B, HEXIM2, IDI2, IDUA, IFIT3, IFNAR1, IGFBP3, IL15RA, IL33R, IL6R, ITIH3, KLKB1, KNG1, LAMC2, MAX, MDGA1, MICA, MLN, MMP10, MTHFS, MTHFSD, NAAA, NAGK, NCR3, NSFL1C, PCOLCE, PDGFRB, PDIA5, PFKM, PLA2G2A, PLTP, PLXNB2, PSG5, PSG9, PZP, RARRES1, RIDA, SCIN, SCUBE3, SEMA3C, SERPINA11, SERPINA12, SERPINA9, SERPINH1, SHANK3, SIGLEC14, SPARCL1, STC1, SWAP70, TIMD4, TIMP4, TLR1, TNFRSF10B, TPSB2, TSG101, UGDH, VIT, WBP2, WWOX

Column: mmc1.xlsx-Table_S3-Protein_name
Genes (58): ACBD7, AOC1, APOA5, APOF, APOL3, ARL3, ATF6B, C1S, CCL25, CD109, CD8A, CNTN2, CNTN5, COMT, CTRB2, CYP21A2, ERAP1, FER, FGF2, FGF7, FN1, FUT5, GLIPR2, GOLM1, GREM1, GSTT1, GSTT2, IDI2, IDUA, IFIT3, IGFBP3, IL6R, ITIH3, KLKB1, KNG1, LAMC2, MAX, MDGA1, MICA, MMP10, MTHFS, NAAA, NAGK, PDIA5, PLTP, PSG5, PSG9, PZP, RIDA, SEMG2, SHANK3, STC1, TIMD4, TIMP4, TLR1, UGDH, WBP2, WWOX

Column: mmc1.xlsx-Table_S3-Gene_name; mmc1.xlsx-Table_S3-metabolite_cis_Gene_name; mmc1.xlsx-Table_S3-cardiac_cis_Gene_name
Genes (112): A2M, ABO, ACAT2, ACBD7, ADAM23, ADGRF5, ADIPOQ, AGT, AKR7A2, AOC1, APOA5, APOF, APOL3, ARL3, ASL, ATF6B, ATP1B2, B4GALT1, C1S, C4B, CA1, CA10, CCDC126, CCL25, CD109, CD8A, CNTN2, CNTN5, COMT, CTRB2, CTSD, CTSF, CTSH, CXCL16, DLK1, DNAJA4, ENTPD5, ENTPD6, ERAP1, F11, FAH, FCGR2A, FCGR2B, FER, FGF2, FGF7, FN1, FUT5, GLIPR2, GOLM1, GREM1, GSTT1, GSTT2B, HEXIM2, IDI2, IDUA, IFIT3, IFNAR1, IGFBP3, IL15RA, IL33R, IL6R, ITIH3, KLKB1, KNG1, LAMC2, MAX, MDGA1, MICA, MLN, MMP10, MTHFS, MTHFSD, NAAA, NAGK, NCR3, NSFL1C, PCOLCE, PDGFRB, PDIA5, PFKM, PLA2G2A, PLTP, PLXNB2, PSG5, PSG9, PZP, RARRES1, RIDA, SCIN, SCUBE3, SEMA3C, SERPINA11, SERPINA12, SERPINA9, SERPINH1, SHANK3, SIGLEC14, SIGLEC5, SPARCL1, STC1, SWAP70, TIMD4, TIMP4, TLR1, TNFRSF10B, TPSB2, TSG101, UGDH, VIT, WBP2, WWOX

Column: mmc1.xlsx-Table_S6-Gene_name; mmc1.xlsx-Table_S8-Gene_name
Genes (36): A2M, ADIPOQ, AGT, AKR7A2, APOA5, APOF, C1S, C4A, CA1, CD109, COMT, CTSD, CTSF, CTSH, CXCL16, FGF7, FN1, GLIPR2, IGFBP3, ITIH3, KLKB1, KNG1, NAGK, PCOLCE, PFKM, PLA2G2A, PLTP, PLXNB2, PZP, SCUBE3, SEMA3C, SERPINH1, SHANK3, SPARCL1, TPSB2, UGDH

Column: mmc1.xlsx-Table_S7-Protein_name; mmc1.xlsx-Table_S9-Protein_name
Genes (56): ACBD7, AOC1, APOA5, APOF, APOL3, ARL3, ATF6B, C1S, CCL25, CD109, CD8A, CNTN2, CNTN5, COMT, CTRB2, CYP21A2, ERAP1, FER, FGF2, FGF7, FN1, FUT5, GLIPR2, GOLM1, GREM1, GSTT2, IDI2, IDUA, IFIT3, IGFBP3, IL6R, ITIH3, KLKB1, KNG1, LAMC2, MAX, MDGA1, MICA, MMP10, MTHFS, NAAA, NAGK, PDIA5, PLTP, PSG5, PSG9, PZP, SEMG2, SHANK3, STC1, TIMD4, TIMP4, TLR1, UGDH, WBP2, WWOX

Column: mmc1.xlsx-Table_S7-Gene_name; mmc1.xlsx-Table_S9-Gene_name
Genes (109): A2M, ABO, ACAT2, ACBD7, ADAM23, ADIPOQ, AGT, AKR7A2, AOC1, APOA5, APOF, APOL3, ARL3, ASL, ATF6B, ATP1B2, B4GALT1, C1S, C4B, CA1, CA10, CCDC126, CCL25, CD109, CD8A, CNTN2, CNTN5, COMT, CTRB2, CTSD, CTSF, CTSH, CXCL16, DLK1, DNAJA4, ENTPD5, ENTPD6, ERAP1, F11, FAH, FCGR2A, FCGR2B, FER, FGF2, FGF7, FN1, FUT5, GLIPR2, GOLM1, GREM1, GSTT2B, HEXIM2, IDI2, IDUA, IFIT3, IFNAR1, IGFBP3, IL15RA, IL33R, IL6R, ITIH3, KLKB1, KNG1, LAMC2, MAX, MDGA1, MICA, MLN, MMP10, MTHFS, MTHFSD, NAAA, NAGK, NCR3, NSFL1C, PCOLCE, PDGFRB, PDIA5, PFKM, PLA2G2A, PLTP, PLXNB2, PSG5, PSG9, PZP, RARRES1, SCIN, SCUBE3, SEMA3C, SERPINA11, SERPINA12, SERPINA9, SERPINH1, SHANK3, SIGLEC14, SIGLEC5, SPARCL1, STC1, SWAP70, TIMD4, TIMP4, TLR1, TNFRSF10B, TPSB2, TSG101, UGDH, VIT, WBP2, WWOX

Column: mmc1.xlsx-Table_S10-Gene_name
Genes (104): A2M, ABO, ACAT2, ACBD7, ADAM23, ADIPOQ, AGT, AKR7A2, AOC1, APOA5, APOF, ARL3, ATF6B, ATP1B2, B4GALT1, C1S, CA1, CA10, CCDC126, CCL25, CD109, CD8A, CNTN2, CNTN5, COMT, CTRB2, CTSD, CTSF, CTSH, CXCL16, DLK1, DNAJA4, ENTPD5, ENTPD6, ERAP1, F11, FCGR2A, FCGR2B, FER, FGF2, FGF7, FN1, FUT5, GLIPR2, GOLM1, GREM1, GSTT1, HEXIM2, IDI2, IDUA, IFIT3, IFNAR1, IGFBP3, IL15RA, IL33R, IL6R, ITIH3, KLKB1, KNG1, LAMC2, MAX, MDGA1, MICA, MLN, MMP10, MTHFS, MTHFSD, NAAA, NAGK, NCR3, NSFL1C, PCOLCE, PDGFRB, PDIA5, PFKM, PLA2G2A, PLTP, PLXNB2, PSG5, PSG9, PZP, RARRES1, SCIN, SCUBE3, SEMA3C, SERPINA11, SERPINA12, SERPINA9, SERPINH1, SHANK3, SIGLEC14, SIGLEC5, SPARCL1, STC1, SWAP70, TIMD4, TIMP4, TLR1, TNFRSF10B, TSG101, UGDH, VIT, WBP2, WWOX

Column: mmc1.xlsx-Table_S11-Target_protein_name
Genes (57): ACBD7, AOC1, APOA5, APOF, APOL3, ARL3, ATF6B, C1S, CCL25, CD109, CD8A, CNTN2, CNTN5, COMT, CTRB2, CYP21A2, ERAP1, FER, FGF2, FGF7, FN1, FUT5, GLIPR2, GOLM1, GREM1, GSTT1, GSTT2, IDI2, IDUA, IFIT3, IGFBP3, IL6R, ITIH3, KLKB1, KNG1, LAMC2, MAX, MDGA1, MICA, MMP10, MTHFS, NAAA, NAGK, PDIA5, PLTP, PSG5, PSG9, PZP, RIDA, SEMG2, STC1, TIMD4, TIMP4, TLR1, UGDH, WBP2, WWOX
